Source: Rummagene, which extracts columns of genes from supplementary tables. Genes are given as human symbols even where the study used another organism, and not in the table's order.

Genes (9): GZMA, PRF1, PTGDR, AQP9, NFIL3, DYSF, TBX21, GAPDH, NCF4
Column: fphys-07-00615.nxml--Gene
Caption: hub genes according to the IC and MM values of each gene module (Table **5**)  The hub genes in the brown and blue module (MM > 0.9)NKG7GZMATBX21PRF1KLRD1PTGDRNCF4DYSFGLT1D1AQP9PYGLDGAT2BASP1GCANFIL3ACSL1SULT1B1KLHL2MGAMSLC2A3

Genes (20): MGAM, AQP9, KLHL2, KLRD1, NFIL3, PTGDR, GZMA, PYGL, DYSF, SLC2A3, DGAT2, ACSL1, NCF4, BASP1, PRF1, NKG7, TBX21, GLT1D1, GCA, SULT1B1
Column: fphys-07-00615.nxml--Gene_symbol

Paper: PMC5145872
